Paper: PMC5896562 (part 19 of 67)
Gene lists read by software from the paper's tables and supplementary files (Rummagene). Names were converted to human gene symbols, whatever the organism studied; row order is not kept.

Column: NIHMS882515-supplement-Supp_Table_4.xlsx-GSEA_Genesets_Analyzed-ACAT1
Caption: to annotate differentially enriched biological pathways (Fig. 2b, c, Extended Data Fig. 4, and **Supplementary Table 4a–f**)
Genes (1638): AAK1, AARS1, ABCA2, ABCA8, ABCB6, ABCD4, ABCE1, ABCF2, ABHD15, ABHD17C, ABHD6, ABHD8, ABI1, ABL1, ABR, ACADM, ACAP3, ACAT2, ACKR3, ACLY, ACO1, ACOT8, ACSL1, ACSS1, ACTB, ACTG1, ACTN1, ACTR6, ACVR1, ACVR1B, ADAM23, ADAM9, ADAMTS1, ADAP1, ADARB1, ADCY6, ADCY7, ADGRV1, ADM, ADORA2B, ADRA1A, AFF2, AGMAT, AGO2, AGPAT2, AGRN, AHI1, AHNAK2, AHSA1, AIFM1, AIMP2, AKAP13, AKAP5, AKT1, ALDH3A2, ALDH4A1, ALDH5A1, ALG1, AMOT, AMT, ANAPC1, ANG, ANK3, ANKRD46, ANKS3, ANLN, ANXA2R, ANXA5, AP1B1, AP1S2, AP2S1, AP3S2, AP4S1, APAF1, APC, APEX1, APEX2, APLP2, APOBEC3F, APP, AR, ARAP1, ARF1, ARF3, ARFGEF3, ARFIP1, ARHGAP17, ARHGAP19, ARHGAP22, ARHGDIB, ARHGEF10L, ARHGEF12, ARHGEF18, ARHGEF2, ARHGEF3, ARHGEF6, ARHGEF9, ARID5B, ARK2N, ARL6IP5, ARNT, ARPC4, ARRB1, ARRDC2, ARSK, ASAP1, ASIC4, ASL, ASNS, ASPH, ASS1, ATF4, ATF5, ATF7, ATG13, ATL2, ATL3, ATP11B, ATP13A3, ATP1B1, ATP1B3, ATP2A1, ATP2A3, ATP2B1, ATP2C1, ATP5F1A, ATP5MC1, ATP5PF, ATP6V0A1, ATP6V0C, ATP6V1B2, ATP6V1C2, ATP9A, ATRX, ATXN10, B4GALT1, BAIAP2, BAP1, BATF3, BCAR1, BCAT1, BCKDHB, BCL11A, BCL2L11, BCOR, BCR, BECN1, BET1, BEX3, BICD1, BID, BIK, BIRC3, BIRC5, BLM, BLOC1S6, BLTP2, BLVRB, BLZF1, BMAL1, BMP6, BMPR1A, BNIP1, BNIP3, BPNT2, BRAF, BRCA1, BRCA2, BRF2, BSG, BTAF1, BTG1, BTG2, BTRC, BUB1, BUB3, BZW1, C11orf68, C14orf93, C1GALT1, C1orf216, C6orf141, CA12, CA2, CA5B, CABLES2, CALD1, CALM1, CALM2, CALR, CAMK2D, CARD8, CARM1, CARS1, CASP3, CASP8, CASP9, CAVIN1, CBLB, CBLL1, CBX3, CCDC120, CCDC137, CCDC32, CCDC6, CCDC86, CCNB1IP1, CCNB2, CCND1, CCNE2, CCNG1, CCT3, CCT4, CCT8, CD151, CD276, CD36, CD58, CD59, CD72, CD74, CD9, CDC123, CDC20, CDC23, CDC25B, CDC25C, CDC27, CDC42, CDC42BPB, CDC42EP3, CDC42EP5, CDC45, CDC6, CDCA5, CDH1, CDH13, CDK1, CDK13, CDK2, CDK5R1, CDK5RAP2, CDKN1B, CDKN3, CDS1, CELF2, CELSR2, CENPL, CENPP, CEP290, CEP55, CEP57, CEP70, CERS6, CES2, CFLAR, CHAC2, CHEK2, CHKB, CHMP2B, CHN1, CHRDL1, CHST11, CHST15, CIB2, CKAP4, CKLF, CKMT2, CKS2, CLASP1, CLCN4, CLDN11, CLN3, CLN6, CLN8, CLP1, CLSTN1, CLTA, CMAS, CMTM6, CMTM7, CNOT2, CNOT6, COIL, COL11A1, COL18A1, COL5A2, COL9A3, COPA, COPB2, COPE, COPS3, COPS5, CORO1C, CORO7, COX5A, COX6B1, COX6C, COX7C, COXFA4L2, CPSF1, CRABP1, CRACR2A, CRIP2, CRK, CROT, CRTC3, CRYAB, CRYBB2, CRYM, CSNK1A1, CSNK1E, CSNK1G2, CSPG4, CSPG5, CSRP1, CSTF3, CTHRC1, CTNNA1, CTNNB1, CTPS1, CTPS2, CTSA, CTSB, CTSD, CTSH, CUL1, CUL5, CXADR, CXCR4, CYB5A, CYCS, CYFIP2, CYLD, CYP27B1, CYP51A1, CZIB, DAB2, DACH1, DAG1, DAXX, DCHS1, DCK, DCLK2, DCLRE1A, DCXR, DDAH2, DDIT4, DDX1, DDX19B, DDX20, DDX3X, DDX56, DECR1, DEGS1, DESI1, DGKI, DGKZ, DHCR24, DHCR7, DHRS11, DICER1, DIMT1, DKC1, DKK3, DLC1, DLGAP5, DMC1, DMXL1, DNAAF4, DNAH9, DNAI3, DNAJA1, DNAJB11, DNAJB2, DNAJB4, DNAJB6, DNAJB9, DNAJC21, DNALI1, DNASE1L1, DNASE2, DNMT1, DNMT3A, DNPEP, DOCK4, DOK1, DOK3, DOK5, DOLPP1, DPM3, DPYD, DR1, DRC8, DST, DTL, DTNBP1, DUSP16, DUSP22, DVL1, DVL2, DYNC1LI2, DYNLT2B, DYRK1B, DZIP1, E2F2, E2F5, E2F8, EBPL, ECH1, ECI2, ECM1, ECPAS, EDC3, EEF1A1, EEF1B2, EEF1D, EFHD1, EFS, EGFL7, EHHADH, EI24, EIF1, EIF2AK2, EIF2AK3, EIF3A, EIF3H, EIF3J, EIF4B, EIF4E, EIF4EBP2, EIF5AL1, ELF1, ELK3, ELK4, ELOVL2, ELOVL4, EMC9, EMID1, EMP1, ENC1, ENG, ENOPH1, ENPP2, EP300, EPHA2, EPHB2, EPHX1, EPS15, ERBB2, ERCC5, ERCC6, ERRFI1, ETF1, ETS1, ETS2, ETV5, EVI2A, EVL, EXO1, EXOC6, EXOG, EXOSC4, EZH2, F11R, F3, FABP5, FABP7, FADS1, FADS2, FAF1, FAH, FAM111A, FAM133B, FAM135A, FAM162A, FAM32A, FAM3A, FANCF, FARSA, FBLN1, FBN1, FBXL12, FBXL5, FBXO27, FBXO7, FCHSD2, FDX1, FEM1C, FEN1, FERMT2, FEZ1, FGD1, FGF2, FGF7, FGFR1, FGFR4, FGL2, FHL1, FIGNL1, FKBP11, FKBP1A, FKBP1B, FKBP5, FKTN, FLAD1, FN1, FOS, FOSB, FOSL1, FOXD2, FOXO3, FOXO4, FRAT2, FSCN1, FST, FTO, FUBP3, FUS, FUT4, FXR1, FXYD3, FYN, FZD1, FZD3, FZD7, GAB1, GABARAPL1, GAD1, GADD45B, GADD45G, GAK, GAL3ST4, GALK1, GAMT, GAPDH, GBA2, GCH1, GCSH, GDI1, GEM, GEMIN2, GET1, GET3, GGA1, GGA2, GIPC1, GJA1, GJC1, GLI3, GLRX, GLS, GLUL, GMCL1, GMDS, GMPPB, GMPR, GNAI1, GNAI2, GNAS, GNB1, GNB2, GNG12, GNPDA1, GOLGA1, GP5, GPAM, GPD1, GPD2, GPM6A, GPR176, GPR75, GPRASP3, GPX1, GPX4, GRB2, GRHPR, GRIA3, GRK4, GSAP, GSDME, GSE1, GSN, GSPT2, GSR, GSTP1, GTF2H1, GTF3C5, GUCY1B1, GUK1, GULP1, GUSB, GYG1, GYG2, GYPC, H2AC4, H2BC12, H2BC21, H3C1, H3C11, H4C11, H4C12, H4C8, HACD3, HADH, HADHB, HAGH, HBEGF, HBG2, HBP1, HCLS1, HDAC2, HDAC5, HEBP2, HELLS, HERC4, HEXB, HEXIM1, HEY1, HIGD1A, HIVEP2, HLA-A, HLA-DPA1, HLA-F, HMBS, HMGA1, HMGB2, HMGCL, HMGN2, HMMR, HNRNPA1, HNRNPC, HNRNPM, HOMER1, HOXA10, HOXD1, HPRT1, HS3ST3B1, HSD17B11, HSF2, HSP90AB1, HSPA1A, HSPA1B, HSPA2, HSPA8, HSPA9, HSPBP1, HSPH1, HUS1, HYAL2, ICAM1, ID1, ID3, IDH1, IER2, IER5, IFI30, IFI44, IFIT5, IFITM1, IFNGR1, IFRD1, IFRD2, IFT74, IFT81, IFTAP, IGF1R, IGF2BP2, IGFBP4, IGFBP5, IKBKG, IL16, IL6R, IL7R, ING2, INHA, INPP4A, INPP5F, INSIG1, IP6K1, IRAK1, IRF2, IRF4, IRF7, IRS1, ISG20, ITCH, ITGA2, ITGA5, ITGA6, ITGA7, ITGAE, ITGB1, ITPR1, ITPR2, ITPR3, IVNS1ABP, JAG1, JAK1, JAM3, JAZF1, JCAD, JPH1, JPT1, JUND, KARS1, KAT5, KAT8, KATNA1, KCNJ10, KCNMB4, KCNN4, KDELR2, KDM1A, KDM4A, KDM4B, KDM5A, KHSRP, KIAA0586, KIAA1143, KIF20A, KIF20B, KIF23, KIF2C, KIF4A, KIF5A, KIFAP3, KIFC1, KIFC2, KLF10, KLF11, KLHL20, KLHL27, KMT2A, KNL1, KPNA3, KPNB1, KTN1, LAMA4, LANCL1, LAPTM4B, LAPTM5, LARGE2, LARP6, LASP1, LAYN, LBR, LCP1, LDHB, LDLR, LEF1, LGALS1, LGALSL, LGMN, LIFR, LIMA1, LIMCH1, LIMD1, LIMK2, LITAF, LLGL1, LMCD1, LMNA, LMNB1, LMO4, LMO7, LPCAT4, LPIN2, LPL, LRPAP1, LRPPRC, LST1, LTBP3, LY96, LYN, LYPLA1, LYST, MACF1, MAGEA12, MAML2, MAN1C1, MAN2A1, MAP1LC3A, MAP1LC3B, MAP2, MAP2K1, MAP2K2, MAP2K3, MAP2K5, MAP2K6, MAP2K7, MAP3K7, MAP4K5, MAPK11, MAPK13, MAPK3, MAPK6, MAPK7, MAPK8IP1, MAPK9, MAPRE1, MARCKS, MARCKSL1, MARK3, MAT2A, MAZ, MBD3, MBP, MCF2L, MCL1, MCM5, MCM6, MCM7, MCUB, MDFI, MDH1, MECOM, MED1, MED12, MED16, MED30, MED4, MED7, MEGF10, MEIS2, MELK, MEX3C, MFAP3, MGP, MIF, MIS18BP1, MITF, MKI67, MLH3, MMD, MMP14, MMP17, MMP2, MOB3A, MOCS2, MPG, MPHOSPH10, MPP1, MPZL1, MREG, MRGBP, MRPL11, MRPL45, MRPS12, MRPS18A, MRPS5, MSH2, MSH3, MSRB1, MT1A, MT1E, MT1X, MTAP, MTHFD2, MTIF2, MTM1, MTSS1, MVD, MYBBP1A, MYBL1, MYCBP2, MYCL, MYH10, MYL12B, MYL6B, MYLK, MYO9B, MYOM1, N4BP2L2, NAA15, NAA30, NACC2, NAGPA, NBR1, NCAM1, NCAPH, NCOA1, NDC80, NDRG1, NDRG2, NDUFA1, NDUFA2, NDUFA7, NDUFB1, NDUFB6, NDUFS3, NDUFS4, NDUFS6, NDUFS7, NECTIN1, NEK6, NELL2, NETO2, NF1, NFATC2, NFIB, NFIX, NFKBIA, NFKBIE, NFKBIZ, NFS1, NGFR, NHEJ1, NHP2, NID1, NIPA1, NIPA2, NKTR, NLGN4X, NMT1, NOAZFP, NOL3, NOP16, NOTCH1, NOTCH4, NR0B1, NR2F2, NR4A1, NRP1, NSD1, NSD2, NSG1, NT5C2, NT5C3A, NT5E, NTS, NUAK1, NUDT1, NUDT21, NUP133, NUP43, NUP58, NUPR1, OAT, OCEL1, ODF2, OPN3, ORC1, ORC2, ORC6, OSBPL3, OSMR, OSR2, OTUD4, OXA1L, OXCT1, OXSM, P2RX5, P2RX6, P4HA1, P4HA2, PABPC4, PADI2, PAICS, PAIP2, PAK1, PALS1, PAN3, PANK4, PARD3, PARD6A, PARP1, PARP2, PARP3, PARP4, PBX1, PBX3, PCBP1, PCCA, PCK2, PCLO, PCNA, PCNP, PCYT1B, PDCD4, PDCD6, PDGFA, PDGFC, PDGFRA, PDIA4, PDIA6, PDPN, PEBP1, PECR, PEF1, PELI1, PERP, PES1, PEX2, PFDN4, PFKFB4, PFKP, PGD, PGM1, PGPEP1, PGRMC1, PGS1, PHB1, PHB2, PHKB, PHLDA3, PHTF2, PI4KA, PICALM, PICK1, PIF1, PIGB, PIGH, PIGO, PIGQ, PIK3C3, PIK3CA, PIK3CD, PIK3R1, PIK3R3, PILRB, PIM1, PIM2, PIP4K2A, PIP4K2B, PITPNC1, PJA2, PKIA, PKM, PKP4, PLA2G6, PLAAT4, PLAUR, PLCB4, PLCG1, PLEKHA5, PLEKHB1, PLEKHH3, PLIN2, PLK1, PLPP3, PLPPR5, PMEPA1, PMF1, PML, PMP22, PMPCA, PMS1, PMVK, PNPT1, POGLUT1, POLE, POLG2, POLQ, POLR1E, POLR2B, POLR2C, POLR2F, POLR2I, POLR2K, POLR3C, POLR3K, POP5, PORCN, PPAN, PPFIA1, PPFIBP2, PPM1F, PPM1J, PPP1CC, PPP1R13B, PPP1R3C, PPP2CA, PPP2R1A, PPP4R2, PPP5C, PRAF2, PRC1, PRCC, PRDX2, PRICKLE1, PRIM1, PRIM2, PRKAB2, PRKACA, PRKACB, PRKAR1A, PRKCI, PRKCZ, PRKD3, PRMT1, PRMT3, PRNP, PROM1, PRPF4, PRRC2A, PRRX1, PRSS23, PRUNE1, PRXL2A, PSAP, PSAT1, PSEN2, PSMA1, PSMA3, PSMA7, PSMB1, PSMB10, PSMB4, PSMB6, PSMB7, PSMB9, PSMD11, PSMD12, PSMD4, PSMD5, PSMD8, PSMD9, PSME1, PSME2, PSME3IP1, PSMF1, PSRC1, PTBP1, PTBP2, PTCH1, PTGDS, PTGES2, PTGES3, PTK2, PTP4A3, PTPA, PTPN12, PTPN14, PTPN9, PXK, PXN, PYGB, PYGM, RAB10, RAB29, RAB3A, RAB5C, RAB8A, RAB9A, RABGGTA, RAD17, RAD23A, RAF1, RAPGEFL1, RARRES1, RASGRP1, RASGRP3, RASSF1, RASSF3, RBBP8, RBBP9, RBFA, RBL1, RBL2, RBMX, RBPJ, RCAN1, RCC1, RCHY1, RCL1, RDH11, RECK, RECQL4, RERG, REV3L, RFC1, RFC2, RFC3, RFX7, RGS16, RGS3, RGS5, RHOA, RHOB, RHOF, RHOT2, RIGI, RIPOR2, RIT1, RNASE1, RNASEH2A, RNASET2, RNF11, RNF126, RNF14, RNF19B, RNF43, RNF8, ROBO1, RPA3, RPL18A, RPL22, RPL22L1, RPL24, RPL27A, RPL3, RPL31, RPL32, RPL36A, RPL4, RPL7, RPL8, RPN1, RPN2, RPP25L, RPP40, RPS14, RPS16, RPS2, RPS21, RPS24, RPS25, RPS27, RPS27A, RPS27L, RPS29, RPS3A, RPS6KA1, RPS6KA5, RPS8, RRAGA, RRAGD, RRBP1, RRP1B, RSL24D1, RTN4, RUFY3, RUNX1, RXRG, S100A11, S100A6, S100PBP, SAP18, SAP30, SAR1B, SATB1, SC5D, SCAF4, SCAMP5, SCAP, SCARB1, SCN4B, SCUBE2, SDAD1, SDC4, SDHD, SDSL, SEC14L1, SEC14L2, SEC22A, SEL1L3, SELENOS, SELENOW, SEMA3B, SEMA3C, SEMA4A, SEMA4D, SEMA6A, SEMA6D, SERGEF, SERINC1, SERINC2, SERPINB8, SERPINE2, SERPINH1, SERPINI1, SF3A2, SF3A3, SF3B3, SFRP1, SFXN5, SGF29, SGK1, SGK3, SGMS1, SGO2, SH3BGR, SH3BP4, SH3GL1, SHROOM2, SIAH1, SIAH2, SIDT2, SIKE1, SIN3A, SIPA1, SIRT4, SKP2, SLBP, SLC16A4, SLC17A9, SLC1A1, SLC1A3, SLC1A4, SLC20A1, SLC20A2, SLC22A23, SLC22A4, SLC22A5, SLC25A10, SLC25A44, SLC25A5, SLC26A2, SLC27A1, SLC29A2, SLC2A1, SLC2A3, SLC2A4RG, SLC30A9, SLC39A14, SLC43A3, SLC44A1, SLC47A1, SLC5A6, SLC7A1, SLC7A11, SLC7A5, SLF2, SLIT1, SLIT2, SMAD2, SMAD3, SMAD7, SMARCA2, SMARCA4, SMARCC1, SMC2, SMNDC1, SMOX, SMPD2, SMURF2, SNAPIN, SNN, SNRNP48, SNRPB, SNRPE, SOCS2, SOCS6, SOD1, SORL1, SOS1, SOX4, SPARC, SPATA20, SPHK1, SPIDR, SPOUT1, SPP1, SPRY4, SQLE, SREBF1, SRGN, SRI, SRM, SRP9, SRSF1, SRSF11, SRSF12, SRSF2, SSBP1, SSPN, SSR3, SSRP1, ST3GAL6, ST6GAL1, ST6GALNAC6, ST7, STARD13, STARD7, STAT1, STAU2, STC1, STIL, STING1, STIP1, STK3, STK32C, STMP1, STON1, STRADA, STT3A, STX16, STX18, STX4, STXBP2, SUB1, SULT1A1, SUPT6H, SURF1, SUV39H2, SVIL, SWAP70, SYCE2, SYNCRIP, SYNE1, SYNJ2, SYNPO, SYP, SYPL1, SYT11, SYTL2, TAF1, TAF11, TAF13, TAF8, TAF9, TANC1, TAOK2, TAOK3, TAP1, TBC1D13, TBC1D30, TBXAS1, TCEA1, TCEANC2, TCF25, TCF3, TCF4, TCF7, TCN2, TCOF1, TCP1, TCTA, TDG, TEAD4, TERF2IP, TERT, TF, TFDP1, TGFA, TGFB2, TGFB3, TGFBR1, TGFBR2, TGIF1, TGS1, THAP9, THBS1, THBS2, THBS3, THOC1, THRAP3, THY1, TIAM1, TIMM10B, TIMM50, TIMMDC1, TJP1, TJP2, TLR2, TMC6, TMED10, TMED3, TMEM100, TMEM143, TMEM164, TMEM230, TMEM231, TMEM243, TMEM245, TMEM248, TMEM33, TMEM39A, TMEM41A, TMEM50A, TMEM50B, TMEM67, TMPO, TMSB4X, TMT1A, TNC, TNFAIP3, TNFRSF10B, TNFRSF14, TNFRSF1A, TNFSF10, TNIP1, TNKS, TNPO1, TNS2, TOB1, TOM1, TOM1L1, TOMM22, TONSL, TOP2A, TOP3B, TP53, TP53BP2, TP53INP1, TPM1, TPM4, TPP2, TPX2, TRADD, TRAF1, TRAF3, TRAF5, TRAF6, TRAF7, TRAM1, TRAM2, TRAP1, TRAPPC6A, TREX1, TRIB1, TRIB3, TRIM11, TRIM14, TRIO, TRIP6, TRMU, TRNT1, TRUB1, TSC2, TSHZ1, TSLIG3A, TSPAN31, TSPAN33, TSPAN5, TSPAN8, TSPO, TTK, TTYH1, TUBA1A, TUBA4A, TUBB, TUBB6, TUBE1, TUBGCP3, TUBGCP5, TUBGCP6, TUFT1, TULP4, TXN, TYMS, TYR, TYRP1, UBA2, UBA3, UBA52, UBB, UBE2D1, UBE2D3, UBE2E1, UBE2H, UBE2L3, UBE2L6, UBE4A, UBP1, UBR7, UCP2, UGCG, ULBP2, UPP1, UQCR10, UQCRB, USP1, USP16, USP32, USP39, VANGL2, VCAN, VDAC1, VDAC3, VDR, VHL, VLDLR, VPS13B, VPS39, VPS4A, VPS72, VSIG10, VWA5A, VWF, WASF1, WASF2, WASHC3, WASL, WBP11, WDHD1, WDR1, WDR4, WDR48, WFDC2, WFS1, WLS, WNK1, WRAP53, WRN, WTAP, WWC1, XIAP, YBX1, YIPF1, YKT6, YME1L1, YRDC, YWHAE, YWHAG, YWHAZ, ZC3H12A, ZCCHC9, ZDHHC3, ZEB2, ZFAND2A, ZFP14, ZFP2, ZFP41, ZIC1, ZIK1, ZKSCAN8, ZMAT2, ZMYND8, ZNF134, ZNF135, ZNF263, ZNF274, ZNF35, ZNF367, ZNF438, ZNF454, ZNF473, ZNF555, ZNF654, ZNF675, ZNF711, ZNF74, ZNF83, ZNRD2, ZSCAN25, ZZZ3

Column: NIHMS882515-supplement-Supp_Table_4.xlsx-GSEA_Genesets_Analyzed-NDUFA6
Caption: to annotate differentially enriched biological pathways (Fig. 2b, c, Extended Data Fig. 4, and **Supplementary Table 4a–f**)
Genes (1637): AARS1, ABAT, ABCA3, ABCB8, ABCB9, ABCD3, ABCD4, ABCF1, ABHD17C, ABHD6, ABL2, ABLIM3, ABR, ACAA2, ACAP2, ACD, ACKR3, ACOT2, ACSBG1, ACSF2, ACSS1, ACTN4, ACY1, ADA, ADAM15, ADAM23, ADAMTSL1, ADAT2, ADCY2, ADCY7, ADCY9, ADGRG6, ADORA2B, AEBP2, AFAP1, AGPAT1, AGPAT2, AGPS, AGTRAP, AHCTF1, AIFM1, AIMP2, AK2, AKAP10, AKR7A2, AKT3, ALDH2, ALDH6A1, ALDH7A1, ALKBH7, ALMS1, AMIGO1, AMPH, ANAPC10, ANG, ANGPTL4, ANKH, ANKRD10, ANKRD28, ANKRD44, ANKRD52, ANLN, ANP32E, ANTXR1, ANXA1, ANXA4, AP1M1, AP1S1, AP2A1, AP3B1, AP3D1, AP3S2, APAF1, APBB2, APC, APCDD1, APLP1, APOC1, ARAF, ARF1, ARF5, ARFGEF3, ARHGAP10, ARHGAP18, ARHGAP26, ARHGAP32, ARHGAP4, ARHGAP5, ARHGDIA, ARHGDIB, ARHGEF11, ARHGEF12, ARHGEF18, ARHGEF6, ARID1B, ARL3, ARL6IP1, ARPC2, ARRB1, ART3, ASNS, ASPM, ASRGL1, ATF3, ATF5, ATF6, ATG3, ATM, ATP2A1, ATP2A2, ATP2A3, ATP5MJ, ATP5PB, ATP6AP2, ATP6V1C1, ATP7B, AZI2, B3GAT1, B3GNT5, B4GALT3, B4GALT6, BAD, BAIAP2, BAMBI, BANF1, BATF3, BAZ1A, BBC3, BCAR1, BCAR3, BCAT1, BCL10, BCL2, BCL2L1, BCLAF3, BDH2, BEX3, BHLHE40, BIK, BIRC3, BLVRA, BMAL1, BMP6, BMPR1B, BNIP3, BNIP3L, BOP1, BPTF, BRSK2, BTG3, BUB1B, C11orf24, C17orf75, C1QTNF1, C1orf216, CA14, CAB39L, CABIN1, CACNB2, CALM3, CAMKK2, CANX, CAP2, CAPN3, CAPRIN2, CAPS, CAPZA2, CARD10, CASP7, CAST, CAT, CAV2, CAVIN1, CBLB, CBR3, CBX5, CCDC88A, CCN1, CCN2, CCNA2, CCNB2, CCND1, CCNF, CCNT1, CCT4, CCT6B, CCT7, CD151, CD200, CD276, CD63, CD74, CD81, CD9, CDC23, CDC25A, CDC25C, CDC37, CDC42BPA, CDC42BPB, CDC42EP2, CDC42EP4, CDC45, CDCA4, CDH1, CDH13, CDK1, CDK10, CDK11A, CDK2AP1, CDK4, CDK5R1, CDK6, CDKN1A, CDKN1B, CDKN1C, CDKN3, CEBPB, CENPE, CENPF, CENPK, CENPN, CEP192, CEP55, CEP57, CEP63, CEP70, CERS2, CFLAR, CGN, CHAD, CHAF1A, CHKA, CHMP2A, CHMP5, CHN1, CHN2, CHRNB1, CHST11, CHST15, CILK1, CIPC, CKS1B, CLASP1, CLASP2, CLCC1, CLCN3, CLCN7, CLDN11, CLGN, CLN3, CLN5, CLN6, CLPTM1L, CLPX, CLSTN3, CMAS, CMBL, CMC1, CMPK2, CNBP, CNOT7, CNRIP1, CNTN1, COBL, COG2, COG3, COL15A1, COL18A1, COL5A2, COL9A1, COL9A3, COMMD3, COP1, COPA, COPB1, COPS2, COPZ2, COX10, COX17, COX6A1, CPE, CPXM1, CRABP2, CRACR2A, CRADD, CRAT, CREM, CRIM1, CRIP2, CRK, CRTAP, CRY2, CRYAB, CSF1, CSGALNACT2, CSNK1G2, CSPP1, CSRNP1, CSRP1, CST3, CSTF2, CSTF2T, CTCF, CTNNA1, CTNNB1, CTNND1, CTNS, CTSB, CTSC, CTSD, CTSH, CTSL, CTSV, CUL4B, CUX1, CWF19L2, CYB561, CYB5B, CYB5R3, CYC1, CYFIP1, CYP27A1, CYP2J2, CYP51A1, CYRIB, CYTH1, CYTH2, DAAM1, DAB2, DAP, DAXX, DBF4, DBP, DCAF15, DCAF5, DCBLD2, DCT, DDAH1, DDR1, DDX17, DDX19B, DDX24, DDX39A, DDX3X, DDX6, DEDD2, DENND1C, DENND2B, DEPDC1, DEPDC7, DHRS7, DLG3, DLGAP4, DLGAP5, DLST, DLX5, DMAC2, DMXL2, DNAJB1, DNAJB6, DNAJB9, DNAJC19, DNAJC3, DNAJC6, DNASE1, DNM1, DNMT3A, DNMT3B, DNPH1, DOCK10, DOCK4, DOCK5, DOCK7, DOCK9, DOLK, DPH3, DPM3, DPYSL5, DRC4, DUS1L, DUSP1, DUSP16, DUSP5, DYNLL1, DYRK1B, DYSF, E2F1, E2F3, E2F5, E2F8, EBAG9, EBNA1BP2, EBP, ECM1, ECPAS, EDIL3, EEA1, EEF1E1, EEF2, EFCAB14, EFNA1, EFNB2, EFNB3, EGFL7, EGLN3, EID1, EIF2AK1, EIF2AK2, EIF2AK4, EIF2S2, EIF3A, EIF3B, EIF3E, EIF3J, EIF3K, EIF4A1, EIF4A2, EIF4B, EIF4E, EIF4G2, EIF4H, ELF1, ELL2, ELL3, EME1, ENAH, ENC1, ENDOD1, ENPP2, EPHX1, ERBB3, ERCC5, ERCC6, ERI1, ERMAP, ERMP1, ERN1, ETV5, EXOC4, EXOC5, EXT2, EZR, FABP5, FABP6, FADD, FADS1, FAF1, FAH, FAM107B, FAM13A, FAM13B, FAM168B, FAM174B, FAM174C, FAM20C, FANCA, FANCI, FARSA, FASTK, FBLN1, FBN1, FBXL5, FBXO7, FBXW11, FCRLA, FERMT2, FGD3, FGD4, FGD6, FGF7, FGFR1, FGFR3, FGL2, FH, FHL1, FIGNL1, FJX1, FKBP14, FKBP2, FLAD1, FLNB, FNTA, FOLH1, FOS, FOSL2, FOXK2, FOXM1, FRAT1, FRMD8, FRY, FSCN1, FST, FUBP3, FUS, FUT8, FXR1, FXYD5, FYB1, FYCO1, FZD2, G3BP1, GAB2, GABARAPL1, GABARAPL2, GABBR1, GABRQ, GAD1, GADD45A, GALE, GALNT10, GALNT18, GALNT3, GALNT6, GAPDH, GAS2, GAS6, GATC, GATM, GCH1, GCLC, GCN1, GCSH, GEM, GEMIN7, GGA1, GGT1, GGT7, GIT1, GJA1, GLA, GLRA3, GLRX2, GLS, GLTP, GLUD2, GMFG, GMNN, GMPPA, GNA13, GNB3, GNB5, GNE, GNG12, GNG2, GNPAT, GNPDA1, GOLGA4, GOLGA7, GPAT4, GPC3, GPCPD1, GPD2, GPM6B, GPN1, GPR135, GPR37, GPRC5B, GPS2, GPT2, GPX1, GPX4, GRB2, GRIA4, GRIK2, GRTP1, GSK3B, GSN, GSS, GSTM2, GSTM3, GSTO1, GTF2E1, GTF2E2, GTF2H1, GXYLT2, H1-10, H2AC11, H2AC8, H2BC13, H2BC21, H3C1, H3C4, H3C6, H3C7, H4C1, H4C11, H4C2, H4C3, HABP4, HACD3, HACL2, HADHB, HAUS5, HBEGF, HDAC1, HDAC2, HDAC5, HDAC8, HDAC9, HDGF, HECTD1, HELLS, HEXA, HEXIM2, HEY1, HINT1, HIPK3, HIVEP2, HJURP, HLA-A, HLA-B, HLA-DMB, HLA-DPB1, HLA-DRA, HLF, HMGA1, HMGB1, HMGB2, HMGCS1, HMMR, HNRNPA2B1, HNRNPD, HNRNPL, HOXD11, HRAS, HSD17B1, HSD17B6, HSF1, HSP90AA1, HSPA13, HSPA4L, HSPA8, HSPB1, HSPBP1, HSPD1, HSPE1, HSPH1, HUS1, HYAL2, HYAL3, IBTK, ICAM3, ICMT, IDH1, IFI16, IFI35, IFI6, IFIT2, IFIT5, IFITM1, IFNAR1, IFNGR1, IFRD1, IFT20, IFT57, IFT74, IGBP1, IGF2BP2, IGF2R, IGFBP4, IGFBP7, IK, IKBIP, IKBKE, IKBKG, IL11RA, IL17RB, IL1RAP, IL4R, IL6ST, IL7R, IMPA1, IMPDH2, INCENP, INF2, ING1, INPP4B, INSC, IPO8, IRAK2, IRF1, IRF7, IRX3, ISCA1, ISG15, ISG20, ISL2, ISYNA1, ITGA5, ITGA6, ITGAE, ITGB3, ITGB5, ITGB8, ITM2B, ITPA, ITPKB, ITPR1, ITPR2, ITPRIPL2, ITSN1, JAG1, JAK1, JAK2, JMJD6, JPH1, JRK, JUN, JUNB, JUND, JUP, KAT2B, KCNH2, KCNMB4, KCNN2, KCTD12, KCTD13, KHNYN, KIAA0513, KIF14, KIF18A, KIF21B, KIF22, KIF23, KIF2A, KIF2C, KIF4A, KIF9, KIN, KIT, KLF10, KLF12, KLF4, KLF6, KLF9, KLHL13, KLHL32, KLHL6, KLRG1, KMT2A, KNL1, KPNA2, KPNA4, KRAS, KRT18, LAMA2, LAMB1, LAMC1, LAMP1, LAMP2, LARGE1, LARS2, LAS1L, LATS1, LBH, LCN10, LDHA, LDOC1, LEF1, LEPR, LGALS1, LGR5, LHFPL2, LIFR, LIMA1, LIMCH1, LIN7A, LLGL1, LMNA, LMNB1, LMO4, LMTK1, LOX, LPL, LRP4, LRPPRC, LRRC58, LRRC8C, LRRFIP1, LSM1, LSM2, LSM4, LSM6, LTBP4, LTO1, LUZP1, LYN, LYST, MACIR, MAD2L1, MAFF, MAFK, MAGEH1, MAL, MAML1, MAML3, MAN1A2, MAP2K1, MAP2K3, MAP2K6, MAP3K1, MAP3K12, MAP3K3, MAP3K8, MAP3K9, MAP4, MAP4K1, MAP4K3, MAPK10, MAPK12, MAPK14, MAPK7, MAPK8, MAPK9, MAPKAPK2, MARCKS, MATCAP2, MBD2, MBOAT7, MCAT, MCL1, MCM2, MCM4, MCM7, MCRIP1, MDFIC, MDM2, MED14, MED17, MED18, MED21, MED24, MED4, MEF2A, MEGF6, MERTK, MET, METRN, MFAP2, MGLL, MICAL2, MICB, MIEN1, MLLT1, MMP11, MMP15, MMP16, MOB1B, MOGS, MORN2, MPP1, MPV17, MPZL1, MREG, MRPL17, MRPS18C, MRPS24, MSH3, MSH6, MSX1, MTCH2, MTHFD2L, MTIF2, MTIF3, MTSS1, MXD1, MXI1, MXRA7, MYB, MYBL1, MYL12B, MYLK, MYO9B, NAA15, NAGK, NAP1L1, NASP, NAT1, NBN, NBR1, NCAPD3, NCAPG2, NCBP1, NCOA1, NCOA3, NCOA4, NCOR1, NCOR2, NDRG1, NDRG2, NDRG4, NDUFA9, NDUFB2, NDUFB5, NDUFS3, NDUFS4, NDUFS5, NDUFV1, NDUFV3, NEK6, NELL2, NET1, NF1, NFAT5, NFATC1, NFE2L2, NFIA, NFIL3, NFKBIL1, NFS1, NFYB, NGRN, NHEJ1, NIBAN1, NIBAN2, NIM1K, NIPAL3, NIT2, NKTR, NLRC5, NMB, NNT, NOLC1, NOP14, NOP56, NOTCH2, NOTCH4, NPDC1, NPEPPS, NPHP1, NPLOC4, NPM1, NPR3, NPTN, NR1H3, NR2F1, NR3C1, NR5A2, NR6A1, NRAS, NRBP1, NRCAM, NSMAF, NT5E, NT5M, NTMT1, NUB1, NUDT1, NUDT21, NUP155, NUP188, NUP210, NUP50, NUP54, NUP62, NUP98, NUTF2, OBSCN, ODC1, OGFRL1, OPRD1, ORAI2, ORC1, ORC4, OTUD4, P2RY1, PABPC1, PACSIN3, PAFAH1B1, PAICS, PAIP2, PAK1, PAK1IP1, PAK5, PALM, PAM, PARD6B, PARP1, PAX6, PAX8, PBK, PCBD1, PCDH20, PCDH9, PCDHB5, PCLAF, PCNA, PCNT, PCOLCE, PDCD6IP, PDE3A, PDE3B, PDE9A, PDGFA, PDGFC, PDGFD, PDGFRA, PDHX, PDIA2, PDIA4, PDK3, PDK4, PDPK1, PDPN, PDXK, PDZRN3, PEA15, PEG10, PEMT, PEX11A, PEX12, PEX16, PEX6, PEX7, PFDN2, PFDN5, PFKL, PFKM, PFN2, PGAM1, PGAP1, PGAP6, PGD, PGK1, PGRMC1, PHAX, PHB1, PHF10, PHF3, PHLDA1, PHLDA2, PIAS2, PIGA, PIGC, PIK3C2A, PIK3C2B, PIK3CB, PIK3CD, PIK3R1, PIK3R2, PIK3R3, PIKFYVE, PIM1, PIN4, PKD2, PKDCC, PLA2G3, PLA2G4A, PLAAT3, PLAUR, PLCB1, PLCE1, PLD1, PLK1, PLPBP, PLPP1, PLPP3, PLSCR1, PMAIP1, PMP22, PMPCB, PNKD, PNN, POLA1, POLB, POLD2, POLE2, POLG, POLR1B, POLR1C, POLR2A, POLR2D, POLR2G, POLR2J, POM121, POMGNT1, PON2, POP1, POSTN, POU3F2, PPA1, PPARA, PPIB, PPIC, PPID, PPIH, PPP1CC, PPP1R12A, PPP1R14B, PPP1R15A, PPP1R2, PPP1R26, PPP1R8, PPP2CA, PPP2CB, PPP2R1A, PPP2R1B, PPP2R2A, PPP3R1, PPP5C, PPRC1, PRAG1, PRDX3, PRIM2, PRKAB1, PRKACA, PRKACB, PRKAG1, PRKAR1A, PRKAR1B, PRKAR2B, PRKD3, PRKDC, PRMT2IP, PRRC2A, PRUNE1, PRXL2C, PSEN1, PSEN2, PSIP1, PSMA3, PSMA4, PSMA5, PSMA6, PSMB1, PSMB10, PSMB2, PSMB5, PSMB8, PSMC1, PSMC5, PSMD10, PSMD12, PSMD13, PSMD2, PSMD5, PSMD6, PSMD7, PSME1, PSME2, PSMF1, PSMG1, PSRC1, PTCH1, PTGFRN, PTMA, PTP4A2, PTPN1, PTPN11, PTPN12, PTPN14, PTPN18, PTPN3, PTPRCAP, PTPRE, PTPRF, PTPRM, PTPRO, PTTG1, PTTG1IP, PUDP, PUM1, PVR, PWP1, PXK, PXMP2, PYGB, QKI, R3HCC1L, RAB1A, RAB22A, RAB3D, RAB4A, RACGAP1, RACK1, RAD21, RAD23A, RAD23B, RAD51, RAD54L, RAD9A, RAE1, RAF1, RALB, RALGDS, RALGPS2, RARRES1, RARRES2, RBM10, RBM28, RBM3, RBMX, RBP1, RBPJ, RBPMS, RBX1, RCAN1, RCBTB1, RCC1, RCE1, RDH10, RDH5, RECQL5, RELA, RETREG1, REV1, RFC2, RFC4, RFC5, RGMB, RGS17, RGS2, RGS3, RHOA, RHOB, RHOC, RHOG, RHOT1, RIMKLB, RIN2, RIPK4, RLIM, RMI2, RMND5A, RMND5B, RND3, RNF11, RNF122, RNF125, RNF126, RNF169, RNF7, ROBO1, RPA1, RPA4, RPGR, RPL19, RPL22, RPL26, RPL31, RPL32, RPL34, RPL36AL, RPL4, RPL5, RPL9, RPLP0, RPLP2, RPN2, RPS15A, RPS21, RPS26, RPS27A, RPS6, RPS6KA1, RPS6KA3, RPS6KB2, RPS8, RPSA, RRAS, RRBP1, RRM2, RRP1B, RSL24D1, RUNX1, RUVBL1, RUVBL2, RXRA, RXRG, S100A11, S100A6, SAC3D1, SAP18, SASH1, SAT1, SCARB1, SCD, SDC2, SDC3, SDC4, SDF2, SDHA, SDHAF3, SEC11A, SEC22B, SEC23B, SEC23IP, SEC24A, SEC24D, SEC62, SELENOP, SELENOW, SELL, SEMA3D, SEMA4D, SEMA5A, SEMA7A, SENP2, SERHL2, SERINC1, SETD6, SF3A1, SF3B1, SFPQ, SFT2D2, SFXN1, SGCB, SGPP1, SH2B2, SH3BP4, SHC2, SHMT2, SIK1, SIL1, SIM2, SIN3A, SIRT3, SIX4, SLC16A1, SLC16A6, SLC1A5, SLC20A2, SLC25A1, SLC25A13, SLC25A15, SLC25A30, SLC25A51, SLC27A1, SLC27A2, SLC2A3, SLC30A1, SLC35A3, SLC35E1, SLC35E3, SLC38A1, SLC39A6, SLC5A6, SLC7A1, SLC7A2, SLC7A5, SLC7A6, SLC9A1, SLIT1, SLIT2, SLPI, SLU7, SMAD1, SMAD2, SMAD3, SMAD4, SMAD7, SMARCA4, SMARCA5, SMARCC1, SMC1A, SMC4, SMG1, SMNDC1, SMURF1, SMURF2, SND1, SNF8, SNRPB, SNRPB2, SNTB2, SNU13, SNX1, SNX2, SNX4, SOCS4, SOCS7, SOD2, SORL1, SORT1, SOS1, SOX1, SPACA6, SPAG5, SPC24, SPG21, SPHK1, SPIRE2, SPON1, SPRY2, SPRY4, SPSB1, SPTBN1, SQSTM1, SREK1IP1, SRF, SRGAP3, SRGN, SRI, SRM, SRPRA, SRSF10, SRSF3, SRSF4, SSR1, ST6GALNAC4, ST8SIA5, STAMBP, STC2, STEAP3, STIP1, STK17A, STK17B, STK32B, STMN1, STS, STX16, STX2, SULT1A1, SUMF1, SUPT4H1, SUPT6H, SUV39H1, SWAP70, SYNJ1, SYTL2, TAF12, TAF1A, TAF1C, TAF6, TAF9, TANK, TAOK2, TAP1, TAPBP, TARBP2, TBCB, TBL1XR1, TCEA1, TCF4, TCOF1, TDG, TDP2, TEAD4, TERF1, TERT, TEX15, TFAP2A, TFAP4, TFB2M, TFCP2, TFDP1, TFG, TFPI2, TFR2, TGFA, TGFB1I1, TGFB2, TGFBR1, TGFBR2, TGIF1, THBS1, THBS3, THBS4, THUMPD1, THY1, TIMM17A, TIMM9, TIMP3, TIPARP, TIPRL, TJP2, TK1, TKFC, TLE2, TLE5, TLN1, TLR2, TM2D2, TMBIM6, TMC6, TMCC2, TMEM100, TMEM123, TMEM164, TMEM167A, TMEM17, TMEM54, TMEM62, TMEM67, TMSB15A, TMT1A, TMX1, TNC, TNFRSF12A, TNFRSF14, TNFSF10, TNFSF9, TNK1, TNK2, TNKS, TOB1, TOMM70, TOP1, TOP2A, TOP3A, TOPBP1, TP53, TP53I11, TP53INP2, TPD52, TPD52L1, TPI1, TPM3, TPM4, TPR, TPST1, TRADD, TRAF3IP2, TRAF6, TRAFD1, TRAM2, TREX1, TRIM22, TRIM25, TRIM28, TRIM47, TRIM65, TRIO, TRIR, TSC1, TSNAX, TSPAN31, TSPAN33, TSPAN8, TTF2, TTLL12, TTLL4, TUBA1A, TUBA1B, TUBA1C, TUBA4A, TUBG1, TUBGCP2, TXNDC12, TXNIP, TYMS, TYRO3, U2SURP, UBA52, UBE2C, UBE2D1, UBE2D2, UBE2L3, UBE2N, UBE2S, UBE2V1, UBE4B, UBL3, UBXN7, UCK2, UCP2, UGCG, UGT2B7, ULK1, UNG, UPF1, UQCRB, UQCRH, UQCRQ, UROD, USP14, USP15, USP46, USP6NL, USP9X, UTP25, UVRAG, VAMP8, VAPB, VARS1, VCAN, VDAC1, VEGFA, VEZF1, VLDLR, VMA21, VRK1, WASF1, WASHC3, WASL, WDFY2, WDHD1, WDR43, WDR73, WDR77, WFS1, WRN, WSB1, WWP1, WWP2, XK, XPNPEP3, XRCC6, YBX1, YIPF1, YIPF6, YPEL5, YWHAG, YWHAH, YWHAZ, YY1, ZBED8L, ZBTB35, ZBTB7A, ZC3H12A, ZDHHC21, ZEB1, ZEB2, ZFP36L1, ZFP64, ZFYVE1, ZHX1, ZMYND8, ZNF217, ZNF219, ZNF22, ZNF287, ZNF318, ZNF444, ZNF45, ZNF451, ZNF460, ZNF503, ZNF569, ZNF599, ZNF675, ZNF770, ZNF84, ZNFX1, ZSCAN9, ZWINT
